Paper: PMC9665273
Gene lists read by software from the paper's tables and supplementary files (Rummagene). Names were converted to human gene symbols, whatever the organism studied; row order is not kept.

Column: fcac280.nxml--ID
Caption: Table 1 and Fig. 2. No healthy subjects were excluded due to image quality (**Table 2**)  Feasibility of physiological monitoring during resting-state functional MRI in healthy controlsControlsC1C2C3C4C5C6C7C8C12C13C14C15
Genes (8): C2, C3, C4A, C5, C6, C7, PLAC8, SUPT20H
